Paper: PMC11665539
Source: Rummagene, which extracts columns of genes from supplementary tables. Genes are given as human symbols even where the study used another organism, and not in the table's order.

Column: mmc1.xlsx-venn_result1717881905771858029-elements
Genes (141): MYT1L, CAD, CCNB1, BCL6, ADGRB3, RND3, MYC, PSMB9, ODC1, EPHB6, HK2, NEUROD2, IRAK1, MMP2, FZD7, TYMS, CNP, PSMB8, LEF1, PODXL, NDRG4, PTPRT, PTN, ZYX, FOXM1, ARAF, TTK, MAPK9, NRGN, FADD, TIMP4, TNFRSF10B, ACOT7, SYP, GOT1, RELA, ICAM1, PRKCZ, SOX4, JUN, EZH2, BCL2L2, CBX3, ADM, P4HB, ENPP2, ADARB1, GLS, SST, HLA-A, IGFBP3, CDK4, EIF4E, LGALS3BP, PAK1, BRCA1, SLIT2, SPARC, PLAUR, CASP3, ANXA5, ERBB3, PRNP, GABRA1, NAMPT, SLC16A1, TGFBI, DGKZ, KIF3A, GADD45A, TUBB4A, CHAF1A, TOP2A, CALM1, PPIB, OPCML, NR4A2, CBX7, APC, IGFBP2, ZBTB18, NOTCH3, CAV1, PRKCG, TAP1, ZNF217, TCF3, PRKCB, STAT3, GRM3, HMGB2, S100A4, E2F5, PLK1, NEFL, TNFAIP3, IGF2BP3, PLCB1, ACKR3, VEGFA, CDH13, MXI1, HES1, DNM1L, LGI1, BUB1B, PBX3, PLOD3, SATB1, CCNA2, IGF1, PCNA, RASL10A, ASIC2, ALDH1A1, MAP2, DNMT1, MAPK1, ABL1, VSNL1, L1CAM, AJAP1, CDH19, ABCC3, GLS2, MAP2K1, RRM2, CDKN2C, ITGA7, TNC, HDGF, F2R, AURKA, SREBF2, DLG3, FGFR2, HSPA5, CDK2, ZMYND11, CXCR4, RIPK1
